Source: Rummagene, which extracts columns of genes from supplementary tables. Genes are given as human symbols even where the study used another organism, and not in the table's order.

Genes (938): SEMA3G, RAD54L, BDH1, TLE1, STAT2, GOLGA8A, C8orf33, TMSB10, NPIPA1, CYBB, RNF215, SLC12A6, FASTKD5, KDM5B, PCSK7, PAQR4, DHRS1, XPOT, SBNO1, ARMC2, FAM193B, UBA2, EEF2K, TMPRSS3, MAPRE2, IL11RA, JMJD1C, MCOLN2, YJEFN3, SSH3, NBEAL2, PLK1, MYADM, RFNG, ZFP69B, MAPK12, ATXN7L1, IVD, MAPK7, TRADD, E2F8, HSPA1B, EIF4A1, MCM2, ATF6B, ECHDC2, DNHD1, VIPR2, ZNF512B, ADAMTS17, NOD1, PTPN22, GPSM2, ACTMAP, ARHGEF1, CAPN2, PHLPP1, PROSER3, BUB1, ACADS, WAPL, LRRC45, GARS1, RRM2, RAB37, LOC400499, PTGES2, PPP6R2, HSP90AA1, ATP8B3, GABARAPL1, DEPDC5, CNOT6L, RALGAPA1, RALGPS1, KAT2A, MAGED4, PPAT, ZNF462, PSMD14, PLCH2, CCDC88B, CCDC17, C11orf21, PER1, ATG16L2, GATA2, TRIM9, GPSM3, GSTK1, ITGAL, CDC20, COPB1, MAP3K10, LCMT1, RIT1, SRRM2, PSMC2, SH2B1, TFR2, NLRP1, FERMT2, SSBP4, NBPF12, KCTD20, CCDC159, MAMDC4, SULT1A4, NLGN2, PIEZO1, PLRG1, MAN2A2, BLOC1S2, EHMT2, CLEC18A, WAS, COL5A3, NPIPA9, TEX10, MED24, ARL16, ARHGAP4, PFKL, XYLT2, GCLM, CACNA1H, IL13, ZAP70, ACAP3, SEC31B, LEMD3, MROH1, TSC2, FCGR2B, CORO6, C1orf159, PBX2, NAA80, TMEM191C, LIG1, MXRA7, DGKZ, MVB12A, LMTK3, PSMD1, LRRC20, CDK10, KGD4, NCF4, FST, CRPPA, CCNB2, FCHSD1, TMBIM6, ACACB, PARP3, MAPKBP1, S100A4, TFAP4, NUDT1, LAPTM4A, MYCBPAP, CAMTA2, GLUD1, RGL2, TONSL, NUDT22, ANO9, DNAJB4, SAXO4, PCYT2, CKAP2L, WBP1, SPDYE5, ACAD10, ATP6V0E2, TTYH2, TXNRD1, TRIAP1, HSPD1, GSPT1, MAN1B1, SLC25A35, EML1, ATP8B2, KRT86, TNFRSF14, ANKRD23, CEP131, CREB3L2, MCM3AP, ACADVL, RAC2, DGLUCY, NPIPA3, STARD9, NDST1, CAPN12, PLCB2, GSDMD, LARP4, DDX1, INF2, NCAPG, SLFN11, UBA7, FBXL16, TPX2, TENT5C, GDPD3, DENND1C, PAQR6, NDFIP1, SLC38A1, YWHAQ, HSD17B8, DTNB, TUBG2, C4orf33, FKBP1A, ETFB, LIN7B, TSNARE1, MAN2C1, LTB, ZBP1, HERPUD1, TSEN54, NR1D1, SLC5A2, PSMA3, SLC68A1, TTC12, PLEKHH2, MAP3K12, ATP7A, MKI67, TCIRG1, GIMAP4, MX1, DLG3, DGKA, KIAA0319L, IKBKE, LENG8, NIPBL, PPP1R16A, BCAT2, EOMES, NAPRT, TYK2, SRGAP2, MEAK7, TMBIM1, PIK3CA, HSPH1, DHRS12, BFSP2, MINK1, HSF4, NPC1, FLT3LG, C1R, CTNNAL1, TACC3, P2RX4, UVSSA, MEOX1, KIF21A, SKAP1, WWC2, WDR59, TES, JAK3, TRIM73, ZNF839, FIRRM, SEPTIN9, LTK, PRKCSH, PAG1, INO80E, E2F2, MUS81, CCDC136, PARP6, QSOX2, C1orf21, TRIM46, CCDC30, HDC, FBXL12, GADD45A, PNPLA7, PRKCZ, COMMD4, MLKL, LRRC61, C4orf50, CLASRP, IFFO1, HLA-F, OSBPL7, PALM2AKAP2, MAGED4B, SQSTM1, IRF3, ARHGAP33, MAGT1, AKR1C3, ADCY3, VMAC, CSE1L, PRC1, KRT73, NUP153, CENPT, TSPAN15, VIPR1, NAA10, EHBP1L1, PRKCI, FAM221A, ZNF154, ABCA2, FBXO21, SLC39A4, DHX9, MRNIP, ZNF692, SYTL1, TJP2, RPH3AL, ZSWIM6, CCDC7, SLC25A37, RASA4B, WDR27, MICAL1, RPL39L, CHD3, TMEM120B, HAT1, PIN1, PCGF3, TEX264, WDR81, MCM10, CYP2D6, IL32, GDPD5, AMPD2, ENTR1, STX10, CIZ1, PSME4, C16orf86, NMRAL1, SYPL1, HDAC7, COL5A2, NUP210, JAKMIP2, PSMB1, ESYT2, SLC38A5, CDHR3, LMBR1L, HJURP, ZNF726, ANKRD36, SPART, BICD1, TMEM44, SPG7, YIPF5, UBXN11, CBR3, HYI, CALM3, ANTXR2, FAM13A, IKZF3, MAPK6, DIS3L2, E2F6, CCS, KIFC2, DUS1L, RASGRP2, FAM219A, MKNK1, FANCI, USP9X, LTBP3, CBX7, RHEB, ABCC10, BIRC5, PAPSS1, DEGS1, CENPX, CNTNAP1, SEPTIN8, RAP1GAP2, MUC20, AXIN2, ANKRD36C, PARVG, CACNA1I, JMJD7-PLA2G4B, STAG2, RAB10, MRPL55, PNMA3, FAM156A, SPAG1, MAP4K1, CMTR1, MORN3, NPIPB15, NPDC1, SFI1, SAR1B, ULK3, DDI2, HEXD, PHYKPL, PPM1M, CES4A, PTGIR, P4HTM, CRY1, SLC25A29, SYNE2, NOD2, RAB11FIP1, TUBGCP2, ACAP1, FBXO30, HSD17B14, CAMK2G, SCNN1D, CDK17, DPF3, GINS2, SARM1, RABL2A, RGS1, EML3, PPP6C, ZMYM3, CD24, GABBR1, HMG20B, PATJ, DPP7, PEX6, HS3ST3A1, TMEM161A, NQO1, FAM229A, GHITM, TRMT2A, SLC35A2, IGSF22, NLRC5, KCNAB3, TOMM70, VTI1A, EOLA1, REX1BD, RCSD1, DTX3, EZH1, KDM6A, AFMID, MATCAP1, UROS, PLPPR2, PLCD1, GMFG, ARHGEF18, KLHL17, HMOX1, PDE1B, PI16, MAP4K2, CARMIL2, CEP19, SIN3B, TMPRSS6, LBH, CDC25B, PIGL, ZDHHC8, LMF1, INPPL1, PPP2CB, CORO1B, SLC38A2, HSPE1, ABCE1, WDR54, POMT1, IGSF9B, NEK1, CELSR3, CCDC24, IL17RB, ARHGEF11, TRERF1, LDB1, ADAM23, MEIS1, GZMB, ABCA7, TMEM70, UBE2C, SEPTIN7, MED25, COL18A1, FEZ1, NDUFB7, RERE, ABCA3, BAIAP2L2, GCNA, ZNF101, CCT4, ZNF700, LPP, WDR82, TMEM134, NPIPA5, TTC24, AK1, CLTC, PLCG1, CDK5RAP3, SNRNP70, ANO8, CEP55, PAM16, CD8A, ADCK5, SLC12A9, TMCO4, SPACA9, MAIP1, MACROH2A2, NQO2, E2F1, TMEM175, SORBS3, KIF2C, RMND5A, ECPAS, FUT7, KLRK1, GLI4, RGPD4, GSDMB, GTSE1, CEP57L1, UBR5, KLHL21, PCNX2, KIAA0232, CEL, APOBEC3G, ZFR, SELENOT, GCLC, TBC1D3D, MPND, GPAT3, IDH2, RSPH4A, P2RX7, ASF1A, B3GNT9, CPSF1, TBCB, FAM161A, L3MBTL1, E2F3, GPA33, PPARGC1B, POMP, LINGO4, UBC, CAPS, STAT4, STYXL1, MAN2B1, ACTR10, TRIM65, TOP2A, PCBP4, FTL, CRIP1, CDCA8, NCKIPSD, UPB1, LENG1, SZT2, PLA2G6, TMC8, SPDYE1, RASA4, COTL1, PPOX, TTC22, ACE, DNMBP, MAPK11, SH2D1B, AGPAT4, ANKRD17, EME2, CCDC180, UHRF1, MEGF6, GGACT, ZNF580, LTB4R, ALS2CL, STK36, MACF1, DOCK2, OASL, PCNA, ZNF519, LPL, DNAH1, STX11, CTSK, TXNDC5, SLC38A12, ANAPC2, SLC12A2, TTLL3, CLASP2, FAM162A, BMP8A, MFGE8, SLC71A2, DHRS9, NFKBIZ, MLLT6, TXNRD2, HSPA6, BRK1, GRAMD1A, SLC26A6, IDO1, LONRF2, MYO1G, ALKBH6, TBC1D9B, MED13, S1PR5, EVL, SHFL, CENPC, MYO18A, VILL, HLA-E, IFT122, PPTC7, CRYBG3, TMEM63A, SPNS1, TET1, RNF123, EPN2, PCYOX1L, ARRB2, PACS2, SEPTIN1, JAG1, ARSA, SLC5A3, CCHCR1, CYB561, SIK3, THBS3, LPCAT4, LRCH4, CSF1R, LRP12, COG7, CDC45, ZDHHC7, TAF1C, NDUFV1, TOR1B, SH3BP1, CDCA7, TXN, NLGN4Y, ZMIZ2, TBC1D10C, IFI44L, GPHN, RGS14, TFAM, PSTPIP1, MPPE1, DHRS4L2, WASHC1, KCNAB2, ZWINT, CEP72, VPS52, RNF214, RABL2B, GSTM4, CCDC78, RABGGTA, KCNA2, DNASE1L1, BIN2, PPP2R3B, EXD3, KDM5D, SCART1, ZNF251, KIR2DS4, GSTM3, BEGAIN, CSAD, PRR22, MAST3, SLC25A42, TJP3, ZNF367, ELF1, TMEM94, ABHD4, UBR1, RNF44, CYP1A1, FAM156B, MAP2K6, LATS2, SIGIRR, NT5C, NTPCR, RNF166, SH3GLB2, SLX1A, TARS2, MRC2, RBM12, MS4A2, TMPRSS13, ACAA1, FAM110C, TRIM74, CEP164, TUBGCP6, LARP1B, REC8, TNFSF12, PRMT7, QRICH2, CNBD2, IFT20, GYPC, PRDX1, ASPSCR1, PPIL1, PUM2, CNPY4, MAP4, ZMYND15, DMPK, SLC2A4RG, ABLIM1, LBR, BZW1, LOC728392, PIDD1, SRP19, TVP23B, STXBP2, ANKK1, IZUMO4, PICK1, MAP6, MYO1F, HSPA1A, SAR1A, MXD3, OGFOD1, ACAT2, ZCCHC10, PADI2, FPR1, HAPLN3, PSMA4, CCDC191, TGM1, ZNF274, SMURF2, LCAT, KCNMB3, KHDRBS3, SCARF2, HDAC6, CAD, PTRH1, MTMR6, SUGP2, TNFRSF11A, BPNT1, PNKP, GSR, TMC6, SLC25A45, ZMPSTE24, CNOT1, TAFAZZIN, ITGB7, GAS2L1, VEZF1, PLXNA3, SMARCD3, NUGGC, CCDC88A, CD52, POLL, FCHO1, RNF14, PIK3R5, TMEM9, FOXM1, PDLIM2, KIAA0825, LIN54, TROAP, CACYBP, LMO2, TRAPPC6A, GALT, ARHGAP19, TEDC1, CSRP1, PHTF1, ERICH1, GPR183, INTS1, EVI5L, UPK3BL2, SYNE3, TGFBR3, CALCOCO1, IL12RB2, TPM2, MYO19, NTRK1, AP1G2, ABTB1, NADSYN1, RHOT2, PLEKHD1, CUL9, CPA3, ARMCX4, SOS2, GOLGA7B, OSGIN1, DLEC1, FAHD2A, PGAP3, AUTS2, ARL6IP1, ZBTB2, AKIRIN1, GGT7, F2R, AHNAK, FRYL, FCSK, UNC13D, DNTTIP2, ADAM22, NPIPA7, MIIP, FARS2, GLUD2, KIF22, KEAP1, FYB1, ABCD4, RAB25, BTN3A1, ARL6IP4, DPM1, RUNX2, MPRIP, GPS1, RASSF1, WDR90, MS4A3, PRDM15, DNMT3A, NOS3, RHPN1, RAB8B, NUP58, FRY, PHC1, SH2D3A, TMEM191B, PABPC1L, DDX6, GJB6, TNFSF8, TTN, VWA7, PLD2, CCR3, RTEL1, CD3E, EML2, GOLGA8B, RUSF1, COMTD1, TMEM50A, MVB12B, PTGDS, FAM168A, B3GNT7, ZNF491, FOSB
Column: mmc3.xlsx-Pso_Ac_AcNR_paired-Supplemental_Table_2_Differentially_expressed_genes_comparing_NR_vs_Vehicle_in_TCR-activated_CD4_T_cells_from_Psoriatic_subjects_in_vitro_NR
Caption: as the PC (PC1 axis) driving these DE genes (Figure S1F; Tables S1 and **S2**)  Table S2. Differentially expressed genes in psoriasis subject’s primary CD4+ T cells exposed to vehicle vs. NR, related to Figure 1

Genes (939): MAIP1, CDK17, CCNB2, KRT73, POLR2J3, AUTS2, SEPTIN8, AKR1C3, PLPPR2, STYXL1, TMSB10, PLEKHH2, TES, SLC38A2, UBA7, TCIRG1, CLTC, CCDC17, PCYOX1L, NPIPA3, CEP55, BEGAIN, TTN, SEPTIN1, L3MBTL1, TBC1D3D, MACROH2A2, PIK3CA, HSPH1, TPX2, HDAC7, AFMID, MROH1, KLHL21, FAM221A, CD24, P4HTM, VIPR2, CCDC88B, GLUD2, PSMB1, MRPL55, MRC2, SLC5A2, CHD3, PPOX, FAM13A, PER1, PPP2R3B, EXD3, TRIM46, SLC68A1, NOD1, IGSF22, AK1, TRERF1, XPOT, ACE, SORBS3, COL5A2, SZT2, RGL2, CDCA8, ABCD4, ARRB2, TMEM70, LINGO4, HLA-E, MCOLN2, ADCK5, LARP4, TONSL, MINK1, TNFRSF14, CEP164, CREB3L2, ACTR10, IVD, GDPD3, CENPT, E2F6, MVB12A, PRKCI, ANKK1, PLCH2, NIPBL, GIMAP4, NTRK1, DNASE1L1, ZNF692, C1R, MAPKBP1, LPCAT4, UBC, CORO1B, LAPTM4A, REX1BD, CYB561, ESYT2, DNAJB4, SOS2, FAM156B, PEX6, ABCE1, PAQR6, IFI44L, PSMD14, BICD1, TMC8, MAST3, EVI5L, BLOC1S2, MS4A2, SCARF2, KCNAB3, GALT, HLA-F, ZNF462, CCR3, CELSR3, HYI, FBXO30, CD52, TARS2, IRF3, CAPN2, FAM168A, KLHL17, RASA4, ANKRD23, WDR27, AP1G2, PUM2, NR1D1, SHFL, PPTC7, E2F1, XYLT2, QRICH2, TMEM134, TEDC1, ANO8, ARHGEF1, KIFC2, NBPF12, UPB1, CD3E, TMEM175, KIAA0319L, DTX3, RTEL1, DHX9, ZMPSTE24, OSGIN1, BTN3A1, TSEN54, TNFSF8, RABL2B, IL17RB, GADD45A, KIAA0232, SARM1, C11orf21, PHTF1, POLL, ACAD10, SLX1A, LIN7B, CDC45, LTK, GARS1, KIAA0825, NLGN2, EEF2K, FST, NAA10, BRK1, TAF1C, SCART1, EIF4A1, C1orf21, VPS52, INTS1, SAXO4, IKZF3, ATF6B, MAP4K2, NDST1, KLRK1, KCNMB3, MAPK11, ZMYM3, PCNA, NBEAL2, LARP1B, PLEKHD1, CIZ1, BZW1, LENG8, VIPR1, PIDD1, TVP23B, EVL, DPF3, FPR1, SUGP2, HAPLN3, PSMD1, ADAM22, SIN3B, FAM193B, GOLGA7B, MCM10, RNF44, MPND, JAK3, SLC25A42, DNAH1, PARVG, DOCK2, CBR3, ABCA2, F2R, SLC38A5, PHYKPL, ETFB, C16orf86, EME2, INF2, SRRM2, SPACA9, WWC2, ZNF512B, GATA2, UNC13D, GSDMB, CLASP2, TXNRD2, IL11RA, ERICH1, CCDC191, PSMA3, C1orf159, KGD4, ARHGAP19, SLC39A4, CCDC30, GPAT3, S100A4, TRIM65, ATG16L2, TMEM94, FAM219A, NADSYN1, ANKRD36C, TMCO4, ZBTB2, ATP7A, SH2B1, LRP12, SAR1A, SLC12A2, PADI2, HSPE1, SQSTM1, SLC26A6, ASF1A, TUBGCP2, CCS, TTLL3, ADAM23, MAN2C1, PACS2, GJB6, MAN2B1, OASL, IGSF9B, GCLC, GABARAPL1, ANAPC2, CAMK2G, FOSB, USP9X, CYP1A1, VILL, MRNIP, ANKRD36, ZNF580, UPK3BL2, CYP2D7, ZDHHC8, TMEM9, RMND5A, WDR82, TMEM120B, EHMT2, RSPH4A, PTPN22, FAM161A, NDUFV1, ACAP3, IL12RB2, WASHC1, JAG1, STK36, LMO2, CALM3, STX11, DLEC1, CSF1R, RNF14, TXNDC5, ACAT2, COMTD1, MKNK1, KEAP1, CRPPA, GPSM2, PAG1, PSMA4, HSD17B14, DHRS1, TRMT2A, KIF2C, FRYL, CKAP2L, LRRC45, WDR81, CNPY4, SYNE2, CENPX, NPDC1, TBC1D9B, ZAP70, PPP2CB, SLC38A1, PTRH1, ARL6IP4, TSC2, TTYH2, MAN1B1, GLUD1, CNOT6L, RNF215, DDI2, HSPD1, PPP6R2, SPDYE1, NUP153, RAP1GAP2, TET1, PPIL1, PAM16, MEIS1, NCKIPSD, GTSE1, GRAMD1A, CCDC136, CSAD, CCDC78, CACNA1H, SEMA3G, RAB11FIP1, MUC20, NQO1, SFI1, ZNF274, MAP3K10, DMPK, CEP131, LEMD3, STAT4, TMPRSS3, COL5A3, ZFR, DUS1L, GHITM, CDC25B, MORN3, MAGED4B, BDH1, DTNB, ITGB7, HSD17B8, SKAP1, MYCBPAP, RABL2A, PIEZO1, TTC24, MYO1G, GSDMD, ADAMTS17, PNPLA7, JAKMIP2, LBH, RFNG, UBE2C, ABHD4, ANTXR2, VMAC, ZDHHC7, TGFBR3, FRY, CACNA1I, ATP8B3, NDUFB7, COG7, LONRF2, CEP19, MICAL1, WAPL, TBC1D10C, YJEFN3, UROS, HAT1, RAD54L, RALGPS1, MIIP, LMF1, JMJD1C, GOLGA8A, HSF4, MCM3AP, TJP2, CENPC, MYO1F, UBA2, YIPF5, FBXL16, CTNNAL1, NPIPA9, NUP58, PIN1, LRRC20, COL18A1, FCHO1, PABPC1L, CCHCR1, CBX7, GGT7, LIN54, SLC5A3, FTL, PHC1, TEX10, CEL, SH2D3A, CLASRP, TUBG2, THBS3, FKBP1A, ARMCX4, JMJD7-PLA2G4B, DEPDC5, HEXD, SCNN1D, SMURF2, GPA33, SPDYE5, RCSD1, RASSF1, NQO2, RASA4B, GOLGA8B, FYB1, NCF4, TOMM70, RPL39L, SIGIRR, CORO6, ASPSCR1, SLC12A6, DNMT3A, DPM1, LRCH4, CDCA7, NPIPA1, SRGAP2, TYK2, ZCCHC10, ARHGEF11, SLC2A4RG, CARMIL2, PNMA3, PRKCSH, BCAT2, CCDC180, PRDM15, MXD3, STARD9, SLC25A35, TFAP4, CSRP1, DHRS4L2, EML3, ARSA, ZWINT, GABBR1, PLK1, EML1, UBXN11, ECHDC2, CMTR1, TMC6, RNF214, BPNT1, CAPS, MAPRE2, IFT20, KCTD20, ACADS, NT5C, PLA2G6, TXN, GPSM3, FANCI, CCDC159, PTGDS, NPIPA7, COMMD4, NUDT1, NLGN4Y, HERPUD1, SEC31B, TRAPPC6A, FOXM1, E2F3, STAG2, GINS2, E2F2, TTC22, POMP, CCDC24, ECPAS, KCNAB2, ACAP1, BAIAP2L2, PDE1B, RUNX2, KIF22, MACF1, TRIM74, CAMTA2, RGS14, FBXO21, HJURP, RAC2, TOP2A, IFFO1, PLXNA3, MAP3K12, PCNX2, ZNF700, PPP6C, PATJ, SEPTIN9, PARP3, ZNF154, MED24, POMT1, ATP8B2, NUGGC, PDLIM2, PPAT, CNOT1, ZBP1, FCSK, MAPK12, REC8, TSPAN15, TBCB, SMARCD3, RAB37, QSOX2, CCDC88A, SEPTIN7, ZNF726, MPRIP, ARMC2, AHNAK, ARHGEF18, RHEB, PNKP, NLRP1, MYADM, CCDC7, CPA3, PLCD1, FARS2, NUP210, TJP3, ARL6IP1, FEZ1, SLFN11, STX10, RBM12, CEP72, SIK3, TROAP, DEGS1, GSPT1, PPP1R16A, LCMT1, MYO19, NFKBIZ, SH3GLB2, PPM1M, DDX1, VWA7, SNRNP70, SPG7, TMBIM1, NOS3, CES4A, GDPD5, NMRAL1, LTB4R, MAN2A2, RHPN1, MAGT1, PLD2, B3GNT9, COTL1, DLG3, KRT86, SLC38A12, AMPD2, CDHR3, ELF1, SLC25A45, LMBR1L, GAS2L1, PALM2AKAP2, CRY1, TMPRSS13, SULT1A4, TRIM9, APOBEC3G, SPART, CNTNAP1, ZNF251, MVB12B, KDM6A, CYBB, WDR90, MAP6, UVSSA, KCNA2, ATP6V0E2, PRR22, FERMT2, TLE1, PROSER3, TFR2, NAPRT, NLRC5, UBR1, S1PR5, MED13, SELENOT, ARL16, EPN2, PRMT7, CD8A, CDK10, PIK3R5, TPM2, PRDX1, GSTM3, ACACB, HDAC6, GSR, TSNARE1, INPPL1, PFKL, KHDRBS3, AKIRIN1, ADCY3, C4orf50, MAPK6, ENTR1, TMPRSS6, SPNS1, FLT3LG, NTPCR, FAM229A, LTBP3, TRADD, HSPA1A, TMEM50A, FBXL12, RIT1, FCGR2B, RGS1, MATCAP1, TUBGCP6, MEGF6, AGPAT4, ANO9, MXRA7, EZH1, WAS, PLCB2, OSBPL7, ACAA1, TMBIM6, PLCG1, STAT2, MCM2, LENG1, DIS3L2, DPP7, ZNF101, MAP2K6, TGM1, CSE1L, CRIP1, FAM162A, SLC12A9, MLKL, LPL, RNF123, SLC25A37, LRRC61, GMFG, GPS1, RUSF1, SSBP4, DHRS12, NUDT22, MPPE1, P2RX4, VTI1A, SH3BP1, ARHGAP33, EOMES, ZMYND15, ULK3, LPP, TXNRD1, RHOT2, SLC35A2, DNMBP, ATXN7L1, DGKZ, MEAK7, LBR, TEX264, TMEM161A, TNFSF12, NEK1, SYPL1, PRKCZ, TMEM191C, CYP2D6, RPH3AL, HMG20B, TNFRSF11A, TFAM, ZNF367, BUB1, CACYBP, FASTKD5, ZSWIM6, CDC20, ACADVL, RALGAPA1, SYTL1, ABTB1, TMEM63A, HMOX1, VEZF1, STXBP2, MLLT6, RERE, HSP90AA1, SYNE3, IFT122, AXIN2, MFGE8, HDC, WDR54, RASGRP2, LTB, PTGIR, FAHD2A, IZUMO4, PCBP4, FAM156A, CNBD2, FIRRM, DENND1C, NAA80, NPEPL1, MAGED4, CRYBG3, C8orf33, TOR1B, PPARGC1B, MAP4, ABCA3, PI16, RAB8B, SPAG1, WBP1, PCGF3, MAMDC4, MAPK7, SBNO1, ARHGAP4, DHRS9, PSMC2, ANKRD17, BIN2, KIR2DS4, DNTTIP2, PRC1, NOD2, PBX2, TRIM73, MUS81, B3GNT7, SLC25A29, HS3ST3A1, ZMIZ2, SLC71A2, ALKBH6, UHRF1, PTGES2, MS4A3, CUL9, SAR1B, GCLM, GSTM4, GLI4, CEP57L1, FUT7, MEOX1, MKI67, EHBP1L1, GSTK1, OGFOD1, ZNF491, GPR183, ABLIM1, CTSK, TTC12, GGACT, DGLUCY, E2F8, RRM2, ITGAL, COPB1, BFSP2, IDH2, INO80E, SRP19, PSTPIP1, ZFP69B, CLEC18A, HSPA1B, P2RX7, LIG1, PAQR4, LCAT, NPC1, UBR5, EOLA1, LDB1, CAD, PSME4, ZNF839, SSH3, MED25, RAB10, FAM110C, NCAPG, ACTMAP, MAP4K1, KAT2A, IDO1, IL32, LMTK3, BMP8A, DNHD1, TRIAP1, FCHSD1, NDFIP1, TMEM44, EML2, BIRC5, PICK1, CPSF1, GZMB, PCYT2, ALS2CL, PGAP3, YWHAQ, RAB25, NPIPB15, MYO18A, PPIAP40, HSPA6, ABCC10, KIF21A, RABGGTA, DDX6, CDK5RAP3, SH2D1B, PCSK7, KDM5B, IKBKE, DGKA, CAPN12, C4orf33, LATS2, MX1, CCT4, CALCOCO1, TACC3, GYPC, RGPD4, PAPSS1, KDM5D, IL13, PARP6, PHLPP1, PLRG1, RNF166, TENT5C, PIGL, ZNF519, MTMR6, GPHN, GCNA, NPIPA5, ABCA7, TMEM191B, WDR59
Column: mmc3.xlsx-Pso_Ac_AcNR_paired-Unnamed_2

Paper: PMC10518596 (part 2 of 2)
